Gene lists read by software from the paper's tables and supplementary files (Rummagene). Names were converted to human gene symbols, whatever the organism studied; row order is not kept.

Genes (14): ARID1A, BCL7A, DDX3X, FBXO11, FOXO1, GNA13, GNAI2, MSH6, MYC, PRKDC, RAD50, RHOA, RPRD2, TP53
Column: v1.xml-Table_2-Gene

Paper: PMC5471630
